Paper: PMC10967086
Gene lists read by software from the paper's tables and supplementary files (Rummagene). Names were converted to human gene symbols, whatever the organism studied; row order is not kept.

Column: 12967_2024_5103_MOESM6_ESM.xlsx-Suppl_table-Unnamed_0
Genes (19): MUC1 MUC12 MUC13 MUC15 MUC16 MUC17 MUC19 MUC2 MUC20 MUC21 MUC22 MUC3A MUC4 MUC5AC MUC5B MUC6 MUC7 MUCL1 MUCL3

Column: 12967_2024_5103_MOESM7_ESM.xlsx-Suppl_table_2-Unnamed_1
Genes (13): MUC1 MUC13 MUC15 MUC16 MUC17 MUC20 MUC21 MUC3A MUC4 MUC5AC MUC5B MUC6 MUC7
